Source: Rummagene, which extracts columns of genes from supplementary tables. Genes are given as human symbols even where the study used another organism, and not in the table's order.

Genes (12): PHB1, RTN1, ATP6V1H, OLA1, ATP6V1E2, SEC61A1, LNP1, ATP6V1B1, NSG2, VAC14, AFG1L, AHSA1
Column: sciadv.ady7184_sm.pdf-5-Protein

Paper: PMC12551693
